Source: Rummagene, which extracts columns of genes from supplementary tables. Genes are given as human symbols even where the study used another organism, and not in the table's order.

Genes (9): SLC29A3, SLC29A2, RRM1, ABCC10, SLC29A1, ABCC4, ABCC2, ABCC3, ABCC5
Column: fphar-08-00155.nxml--Gene
Caption: designed primers to enable PCR of transcripts relevant to gemcitabine transport and metabolism. Table **3**  Changes in the transcript level of relevant transporters and other genes when treated with gemcitabine and/or fragment D1ENT1ENT2ENT3ABCC2ABCC3ABCC4ABCC5ABCC10RRM1

Paper: PMC5366350
